Paper: PMC8550959
Gene lists read by software from the paper's tables and supplementary files (Rummagene). Names were converted to human gene symbols, whatever the organism studied; row order is not kept.

Column: 41380_2019_579_MOESM21_ESM.xlsx-fintable-Unnamed_1
Caption: recognized in only one SNP set. All 972 genes are listed in Supplementary Tables **S9**  Supplementary Table S9
Genes (541): ABCB7 ABCC4 ABCG1 ABHD17C ABHD2 ABTB3 ACAD10 ACOXL ADARB2 ADGRD1 ADGRG6 AK3 ALDH2 ALDH4A1 ALK ANKEF1 ANKS1B AP4B1 ARHGAP22 ARHGAP33 ARL6IP1 ARMC3 ARSB ASIC2 ASTN2 ASXL3 ATP2C2 ATP6V0A2 ATP6V1A ATXN1 ATXN2 AUTS2 AVEN BBS9 BCAT1 BCKDHB BLCAP BMP7 BRSK2 C10orf88 C1orf141 C22orf39 C3orf70 C4orf50 CACNA1I CACNB2 CACNB4 CALD1 CAMK1D CAMTA1 CARMIL1 CAST CAV2 CCDC148 CCDC191 CCDC39 CCDC91 CD247 CD300LB CDC45 CDH13 CDH5 CDKL5 CELF2 CENPP CEP85L CFAP54 CHAT CHORDC1 CHRM3 CHST9 CIAPIN1 CLDN5 CLMN CNTLN CNTNAP5 COL23A1 COL25A1 COL27A1 COL2A1 COL6A3 COL8A1 COX6B1 COX7A2L CPED1 CPNE2 CPNE9 CRB1 CREB5 CRMP1 CSMD1 CSRNP1 CTNNA3 CTNNAL1 CTTNBP2 CUX2 CUZD1 CWC15 CXADR CYP2C18 CYP2C9 CYSLTR1 DAAM1 DAB1 DAPK1 DCC DCLRE1B DDRGK1 DDX55 DDX60L DGKB DIPK1A DLG2 DLGAP2 DLL3 DMD DMRT1 DMRT3 DNAI4 DPYD DRP2 DUSP29 EBF3 ECM2 EFCAB10 EFCAB14 EGFL6 ELFN2 EMC1 EML1 EML4 EMP3 ENTPD1 EOGT ERC2 ERICH2 ESRRG EVI5 EXOC4 EYS F13A1 FAAH2 FAM107B FAM170A FAM221A FAM24B FARP1 FGD3 FGF12 FHIT FIP1L1 FMNL2 FPR1 FPR2 FRMD3 FRMD4A FRMPD4 FSCB FTMT FTO FUT9 GABRA4 GAD1 GARIN6 GCOM1 GDNF GFI1 GFRA1 GIN1 GJA1 GLRA2 GNAO1 GPA33 GPAM GRM5 GSTZ1 GTF2H3 GUCY2F GULP1 HAAO HABP2 HBE1 HBG2 HECTD4 HHAT HHLA2 HIRA HLCS HPCAL1 HSD17B4 HSPB6 IARS1 IDS IFNAR1 IGF1 IGSF1 IGSF8 IL15RA IL1RAPL1 IQSEC3 ITGAV ITIH6 ITPR2 IWS1 KCNB1 KCNG3 KCNH1 KCNH8 KCNIP4 KCNK6 KCNMA1 KCNS3 KCTD1 KDM4C KDM4D KIAA1549L KIF16B KLHL6 KSR2 KYNU LGALS2 LGR6 LIN37 LINGO2 LIPC LMCD1 LMNTD1 LRMDA LRP1B LRRC72 LRRC8C LRRD1 LRRK2 LRRTM3 LRTM1 LSAMP LUZP2 LVRN LYSMD2 MACF1 MACROD2 MAGEA11 MAGI2 MAGI3 MAN1A1 MAOA MAPKAPK5 MARCHF1 MATN3 MCEE MCPH1 MCTP2 MECOM MEF2A MEOX1 MGAT3 MIA2 MIER1 MKLN1 MMP14 MOCS1 MOV10 MPRIP MS4A3 MTA3 MTHFS MTMR12 MTMR14 MTPAP MTUS2 MYH13 MYH14 MYLIP MYO16 MYO5B MYO7A MYO7B MYPOP MYRFL MYZAP NAA25 NAA50 NAALAD2 NALF2 NBPF3 NDUFAF6 NECTIN1 NEDD1 NEDD4 NELL1 NMI NOL8 NOS1 NOS1AP NOX4 NPAS3 NPFFR1 NPS NPSR1 NR3C2 NRXN1 NTN1 NTRK2 NTSR1 NXN OCM2 OR10D3 OR51D1 OR51E1 OR5AL1 OR5AS1 OR5F1 OR5I1 OR5T3 OR8J1 OR8K1 OR8K3 OR8U3 OSBPL10 OSBPL6 OTOA OXER1 PAM PAPPA PAPPA2 PARD3B PARK7 PARL PARP8 PCDH15 PCSK2 PDE4B PDE4D PDGFB PDSS2 PDZD2 PGLYRP4 PGRMC2 PHETA1 PHLDB2 PID1 PIK3R1 PIP4K2A PIWIL2 PLAC1 PLAGL1 PLCB4 PLCXD2 PLEK PLEKHG2 PLXNA4 PMM2 PNCK POMT2 POU2F1 POU6F2 PPARGC1A PPFIBP1 PPIP5K2 PPM1J PPP1R9A PRDM5 PRICKLE2 PRKCB PRKCE PRKD1 PRKG1 PRKN PROSER3 PRR20E PSENEN PTPN11 PTPN22 PTPRD PTPRK PTPRN2 PTPRS PTPRT RAB3IL1 RAB3IP RALB RALYL RAMP1 RAPGEF4 RAPGEF5 RBFOX1 RBM43 RBMS1 RCBTB1 REG1A RELN RFLNA RGS13 RGS7 RHOC RIMBP2 RIPOR2 RIPPLY3 ROBO2 RPH3A RPL39L RPL6 RPS16 RPS6KA2 RSBN1 RSPO1 RTL1 RUNX1 RXRG SAMD12 SAMD3 SAMD8 SAMTOR SBSPON SCRIB SEC23A SEMA6D SETBP1 SGCZ SGIP1 SH2B3 SHANK2 SHH SHISA5 SHISA6 SIDT1 SIPA1L3 SKAP2 SLC13A3 SLC14A2 SLC17A8 SLC22A23 SLC23A2 SLC2A9 SLC35B3 SLC35D1 SLC36A4 SLC44A5 SLC6A12 SLCO3A1 SLCO5A1 SLIT1 SMARCC1 SMG1 SMIM31 SNX16 SOBP SORBS1 SORBS2 SOSTDC1 SP5 SPAG16 SPANXA1 SRD5A2 SRL SRPX SSUH2 ST20-MTHFS STK24 STXBP6 SUGCT SUN1 SUPT5H SUSD4 SVIL SYNE1 SYT2 SYTL3 TAB3 TAFA2 TAPT1 TASL TBC1D1 TBC1D22A TBCB TCF15 TCTN2 TENM2 TENM4 TERF1 TFF3 TGFBR3 TGM3 THAP8 THEMIS TLR8 TMED2 TMED8 TMEM116 TMEM132C TMEM143 TMEM168 TMEM245 TMEM9 TMOD2 TNFAIP6 TNFAIP8 TOX3 TP53INP1 TRAPPC6B TRIOBP TRPM3 TTC28 TTLL11 U2AF1L4 UBAC2 UBL3 UBR4 UBXN6 UFD1 UGDH UMAD1 UNC13C UNC5C UPK1A USP10 UTP25 UTRN VN1R2 VN1R4 VPS8 VWA5A WDR35 WDR62 WDR87 WDR93 WDSUB1 XDH YIF1B ZBTB20 ZFP30 ZNF30 ZNF385B ZNF385D ZNF527 ZNF540 ZNF565 ZNF571 ZNF573 ZNF792 ZNF793
